Paper: PMC8146234
Source: Rummagene, which extracts columns of genes from supplementary tables. Genes are given as human symbols even where the study used another organism, and not in the table's order.

Column: 13071_2021_Article_4790.nxml--Proteins
Caption: system according to the manufacturer’s instructions. The RT-qPCR primer pairs are listed in Table **1**  Primer pair sequences of mice genes used in RT-qPCRGAPDHCOX2mPGES-1EP1EP2EP3EP4MRP4PGT
Genes (8): ABCC4, GAPDH, MT-CO2, PTGER1, PTGER3, PTGER4, PTGES, SLCO2A1
